Paper: PMC11020476
Gene lists read by software from the paper's tables and supplementary files (Rummagene). Names were converted to human gene symbols, whatever the organism studied; row order is not kept.

Column: 13578_2024_1229_MOESM1_ESM.docx-0-Gene
Genes (14): CD68, SLC2A1, IL6, MRC1, SLC2A11, CD86, SLC2A6, SLC2A7, SLC2A2, SLC2A12, SLC2A5, SLC2A4, SLC2A3, IL10
